Paper: PMC11145507
Gene lists read by software from the paper's tables and supplementary files (Rummagene). Names were converted to human gene symbols, whatever the organism studied; row order is not kept.

Column: fbioe-12-1394093.nxml-TABLE_1-Gene
Genes (5): BMP2, CNN1, FOSL1, HPRT1, MYLK
